Paper: PMC12270485
Gene lists read by software from the paper's tables and supplementary files (Rummagene). Names were converted to human gene symbols, whatever the organism studied; row order is not kept.

Column: elife-104255-supp3.xlsx-220128_OocyteMat_PhosDetrendedO-GeneSymbol
Genes (1890): UBXN7, RPAP1, PPM1G, TNK2, MAPK1, HEATR1, TIAL1, PTK7, ZNF510, PLAA, CLNS1A, USP48, TKTL2, PTDSS2, SLC15A4, MINK1, TCIRG1, NAB1, CCDC43, ITPRID2, ESCO2, ARFIP1, SLC30A2, CDK11B, GPR155, MUC4, PIK3R4, FNTA, TBCB, ELL2, PRP4K, MPHOSPH8, PTPN1, RPLP2, BTBD9, HABP4, NASP, ABR, SYTL4, PPP6R3, TDRD1, CCDC124, DHX37, MELK, MOB4, SMARCA4, SMC6, XRCC4, PSMA3, CDCA7, ANKLE2, TBC1D10A, DQX1, SBNO1, SKA1, PIK3C2G, RABGEF1, WDR47, CHTF18, DDI2, PBRM1, C3, ATAD2, TRAPPC12, MYCBP2, SUCO, FLNB, PTGES3, CLINT1, UPF1, PHF6, MAP4, HYPK, IFT46, SRPK2, CARMIL1, LIN54, NAA15, PUS1, HDGF, LIN28B, POLE, SLMAP, UBE2J1, KIF22, EIF5, AOX1, MIS18A, GPHN, VAMP2, DENR, NCAPG, MADD, ARAF, ZSWIM9, ZFC3H1, SRFBP1, XRCC6, RAB11A, UBE3B, TMEM38B, PA2G4, XRN2, GADD45GIP1, POLA1, ZFR, CHD7, EPS15L1, SEC61B, SZRD1, SOS1, NUP85, MLH1, SF3A3, GART, DNAJB12, BAZ1B, CNN3, PGM1, ASH2L, SPEN, RNF13, DCTN4, CNKSR2, PRMT9, ZNF830, GTF3C6, EIF4G1, PHRF1, SETD2, WDR44, GLIPR2, PATL1, BTBD8, MAPRE1, ANKRD17, JPT2, ARHGEF12, ZMYND8, MCM9, VGLL4, BIN1, CDK13, NVL, LNPEP, TIMM8A, AFG2A, SGSM3, STK10, USE1, DDX54, PSMA7, TICRR, KDM2A, SQSTM1, ATP5PB, DHODH, ARHGEF19, UPF3B, RPS14, DVL2, LOC102724023, PSMB2, GPALPP1, SP1, CSDE1, DSP, PPP4R3B, WDCP, BCAP31, TNPO2, ALG13, SEC22B, DDX51, DNMT1, STRIP1, RAPH1, PLIN3, VCL, PCLAF, MDH1, RSF1, ZNF277, ATP5F1A, ZSWIM1, ALDOA, MB21D2, RAB8B, WDTC1, WDR43, NHP2, UTRN, ABCC1, RPS6KB1, LSM14B, PXN, RPA1, NSD2, NME4, PKP2, NUP54, SETDB1, ATF7IP, HDAC2, PICALM, TCP1, KRT18, GSE1, PPP2R3A, SZT2, PELP1, UBE2V1, PAK3, MMS22L, BUB1, TP53I11, SERBP1, GTF2B, DTYMK, TDRP, TRA2A, TBC1D8B, NAF1, ZNF839, DAP, SRPK1, WFS1, VPS13A, SF3B2, RANGAP1, SRSF9, TGOLN2, RECQL4, FAM50A, STK36, RNF216, PFKFB2, HSPD1, C9, YWHAQ, HROB, REEP4, PLEC, ARHGAP35, TAOK3, LSM12, UNC13B, PLA2G4A, TBC1D5, FAM135A, GFM1, PPP1CA, MAP3K7, DDX55, POLR2M, POLR3D, MCM2, ANAPC2, CIRBP, C2CD5, LARP7, USP40, FBXW7, RNF113A, PABPC1, CNTROB, ZC3HC1, RPL3, AKT1S1, ZMYM3, TTK, AMDHD2, WAPL, HACD3, RAB27B, RPL9, NCK1, FAM76B, CTTN, KIF1B, PSEN1, EIF4H, TDRD9, SRCAP, UHRF1, ZFYVE9, C5, RGS3, EXOC2, CFL1, IGF2R, PSPC1, C8orf33, NUP35, AVEN, DICER1, NPAT, RTN1, RNF213, AGBL5, TTC1, SON, FLNA, NOLC1, HDLBP, GIGYF2, MPHOSPH6, AATF, TATDN2, CYP20A1, FLII, TRIM25, ADNP2, SND1, APBA1, CDC42EP4, CASP10, RABEP1, MACROD2, TNS1, PDS5B, CHAF1A, DHRS7B, CCS, ATP2B1, CNOT10, IGF2BP3, YWHAB, UBE2O, SNAPC4, SETD1B, STT3B, LARP4, TTC5, DOCK7, RGPD4, SAMHD1, ZNF292, NOMO2, FUNDC1, PDCD4, CDT1, PCNA, CHD8, XPC, BRCA1, ACO2, PPP4R1, RBM6, PSMD2, EEF1B2, PTK2, EIF6, USP47, HEATR6, UBTF, LRIF1, ZFP36L1, RNF40, APOOL, ARFGEF1, DENND4A, PSMC3, POM121C, EHBP1, RPS6KA1, SPIRE1, ZC3H13, PPP1R21, TSEN34, NUP210, YWHAE, CARNMT1, NUFIP2, PLK1, INTS6, EPG5, TLN1, MYOF, SMAD4, MIDEAS, CEP192, PHACTR4, ARHGAP18, HDAC6, TTC4, SPATS2, PDHA1, ANXA1, STX6, WIPF2, DHX34, HSF1, EIF4E, ZDHHC20, PGAM5, STUB1, DCP1B, DNAH5, GOLGB1, IRF2BPL, NDRG3, PPM1A, RPL13, MTOR, FCHSD1, USP9X, ILRUN, ASAP2, CPSF2, DHX16, RALGAPB, NBN, EIF3H, SETX, SETD3, UTP3, PTPN2, MARCHF7, NUP107, HADHA, AP3B1, APLF, RPS27L, EI24, MTMR3, AP2A2, ENO1, PPP3CB, CXADR, TJP1, TPM3, KDM3A, DNAJC2, ANLN, ARHGAP17, LPIN1, SLTM, RPTOR, ARK2N, PAPOLA, IQCE, MED1, RICTOR, PRDX6, SCAMP1, MAP7D2, RAB4B, PACS1, LARP6, CCNL1, STBD1, ZNF217, RRP1, GAK, PPP1R12C, CTR9, ZHX3, UBAP2, USP20, RBP4, SPTBN1, AHCTF1, PABPC1L, CDC5L, GTSE1, SRSF10, ANKLE1, UBA2, DDX46, HSP90AB1, SOWAHA, STRN, ACIN1, BCL2L13, ELL, RFX1, PPP2R5A, NMD3, CLPB, POGK, WASHC2C, ERC1, ZNF609, SIL1, SURF6, EXOC8, CDC45, STIM1, TFG, VMP1, MACF1, ENSA, CFAP410, IKZF4, KATNBL1, SUCLA2, MCM10, RBM8A, CAPZA2, PPM1E, RAB40C, FHOD1, LIMA1, KATNB1, DDX3X, NUP88, DDX18, ILF3, RAB11FIP1, PAIP1, NUP205, ELOA, LRPPRC, TDRD3, FAM114A1, SMG1, PHB2, MED26, SSX2IP, TRIP12, FTH1, DBN1, ATP6V0A2, SSRP1, CDC6, HASPIN, MIER1, UPRT, KDM1A, EIF3E, DOHH, RAD54L2, STK11IP, MCM3, CDC23, STK31, MSTO1, CAPRIN2, CERT1, ARFGAP3, HTT, TBC1D9B, PHKB, HP1BP3, MLXIP, VPS13C, HTATSF1, ZBTB2, LRRC40, TUBGCP3, SUPT5H, RNASEH2B, PAF1, U2SURP, PAPOLG, AKT1, RAB11B, UBR4, SCAF11, PELO, DHX36, PLEKHF2, UBN2, MAP4K4, CDV3, PPP4R2, GOLGA5, EVL, STXBP2, RPP38, TRIM24, SHC1, EHMT1, NAGK, APOB, VAPB, SOX3, CC2D1A, ALDH16A1, USP24, ANP32E, ARHGAP11A, FXR1, REEP6, MASTL, GRSF1, EIF4B, NMT1, DEPDC5, SGO1, CSTF2, MOV10, NT5DC1, GDI2, SHCBP1, ARMC9, BRIP1, ACTR5, KIF15, CHURC1-FNTB, CKAP5, RPS11, PRKCD, UTP18, RIOK2, MYCBP, LIMCH1, MCM6, CDC27, ARHGAP5, GABPB2, ATP10B, DLGAP5, VMA22, EXOSC10, YWHAZ, AGAP3, RARS1, SEC14L1, NELFE, PCM1, NEK1, HNRNPAB, PCYT1A, KRTCAP3, PEX16, DMAP1, STIL, GYG1, RPS28, SEC24D, MKI67, RPL32, TPX2, SENP6, SRRM2, PAN2, RBM12B, MDM4, ENO3, ARID4A, SMARCC1, RBBP5, YARS1, SEPTIN11, DMXL1, RTF1, IPO5, AGGF1, WNK1, NONO, CDYL, SPAG16, DNAJC1, PSMD4, MINDY1, NEDD1, CUL9, REXO2, TCEA1, TP53BP1, REXO1, ATP1A3, BUB1B, NPM2, PFKFB3, INCENP, NUDT22, NUDCD1, C1orf116, BCL7A, CNOT4, MYH9, SOS2, HNRNPA1, BRF1, NGLY1, PPA1, CAMLG, TOPBP1, DAZAP1, GSTO1, MTMR9, WIPI2, RASAL2, DGCR8, TJP3, KDM6A, MEPCE, NUDC, SNX2, DENND4C, PCBP2, ETAA1, UPF2, CCNB3, VCPIP1, EIF3CL, DCK, AKIRIN2, DHTKD1, CALD1, PARD3, PRAG1, POP1, TACC3, SEC23IP, EDC4, SNX17, STX5, YBX2, CENPC, ZRANB3, C2CD2L, GIGYF1, MYH11, TOM1, RAD17, GRAMD2B, PHF14, KIFAP3, PYM1, PI4K2B, TBC1D23, MKRN2, CCP110, RAB3IP, XPO4, TSNARE1, RANBP1, XRN1, DIP2B, MARK2, HIC2, RRM1, THOC1, EIF5B, RPL19, BLM, CAST, EML1, DCTN1, KPNA3, RPL7A, FMN2, EEF1G, PPP1R13L, NOC2L, STAMBPL1, HAUS6, PSMA5, SRBD1, ACACB, TVP23B, NUP214, CTNNA1, BAG6, SLC7A6OS, DHX29, G3BP2, CCT3, MAPKBP1, ASCC2, PHPT1, AKR1A1, HELB, MNS1, TRIM36, MTA1, SMARCD2, SMPD4, RBM19, PGRMC2, TJAP1, GMEB1, RBBP7, CUL4B, SYPL1, SMARCAD1, AKAP1, GOLGA3, NMT2, PACS2, TOM1L2, PEX19, AFDN, MBD3, UNG, RAD52, DDX25, NCBP3, PARD3B, TMPO, SCAF4, TLE3, FEZ2, EXOC1, TRAK1, TRAPPC9, ZC3H10, NOP58, RNASEH2A, CDC25C, EIF2AK2, TACC1, LARP1B, COXFA4, CALCOCO2, STK26, TBC1D15, UBE4B, TAF5, SBF1, RPS3A, FANCD2, POLR1F, RNF17, MDC1, KTN1, KLHL27, SET, PNPO, EIF3A, ITCH, RPS8, TRMT6, OCRL, MICALL2, ELAVL2, RPL37, NFATC2IP, GPATCH8, ATG2B, EXOC7, ACAA1, AAK1, FANCB, UBE2C, NOL8, DACT1, PPP1R7, PI4KB, PSMC5, IFT54, DKC1, AGAP1, GYS1, ASPSCR1, LIG3, EPS8, POLD1, SSH2, CCDC66, VWA5B2, PPP2R5C, EFCAB7, NUFIP1, GBF1, DHX15, RAD23B, SLC25A13, PTPN14, TBC1D22B, NCR3LG1, SRGAP2B, SLC39A7, SEC16A, PUM1, HNRNPK, FGD6, HNRNPM, TRMT61B, TMEM209, SEH1L, COBLL1, KIF7, PDIA3, GORASP2, TBC1D24, GCFC2, RAB23, MNAT1, RPS3, TFRC, RPS6KA3, THUMPD3, SERPINA1, PRRC2B, CRP, WDR7, H3C15, EPB41L3, EHMT2, EIF4ENIF1, UBXN1, TGS1, TFIP11, LBH, NECTIN1, LARP4B, SF1, BLNK, SLC12A4, PLIN2, ATAD5, NDEL1, KPNA2, NAPG, ERRFI1, LUC7L3, OSBPL11, VARS1, SPTAN1, SUB1, SSBP2, EPS15, CLCN5, WDR33, INTS12, PPIE, NSFL1C, NRBP1, TNIK, CNOT2, TLE1, TASOR, RGPD5, TPBG, WEE2, RFC4, PRCC, ULK3, ZUP1, MPRIP, ZNF516, EIF3K, PARG, RTN4, HSPBAP1, ALDOC, TMEM45B, PTPN12, RBSN, DAPL1, PAXBP1, APOO, DONSON, CLTB, CLIP1, HUWE1, SAFB2, CENPE, NUP153, VPS36, CAAP1, BIRC6, CNNM4, ATF7IP2, ATRX, VAT1, KMT2C, EP300, VPS50, CLSPN, L3MBTL4, TRIM33, WDHD1, SMC2, HYOU1, ORC2, PRIM1, ADRM1, NCAPD3, PRPF38B, HAX1, MCOLN2, NUP188, SUGT1, RBM5, NPM1, TRMT1L, EXOC3, CCDC22, HSPA8, EIF4EBP2, POLDIP3, BTRC, MAP2K1, NOMO1, FNDC3A, MAST4, DCPS, TMX3, PGM3, ALG8, ZYX, RNMT, ZGRF1, TNRC6A, CADPS2, DMXL2, DDX19A, HNRNPH1, RNF8, KLHDC1, NCOA2, ATG13, ZNF639, TAF9, NUP155, RCC1, PAK4, BCL2L14, PIKFYVE, NKTR, MFF, RPIA, HDAC1, MYO3B, ATP5IF1, ENAH, VCP, PARP12, GAREM1, GCNA, ANK3, RIOX1, TARBP2, RBM33, SYCP2L, NAT10, TDRD6, ESF1, DNAJA2, PNN, RBM44, ANKS1A, KLHDC4, BMS1, BOLA1, RBM39, MAP3K15, WRN, PYGL, ZNF618, CTNNA2, EME1, SNX29, RALGAPA2, KIAA0513, ANO10, TBC1D4, TAF7, DUT, THYN1, USP19, NSRP1, TDRKH, CAMSAP1, FANCM, MISP, TYRP1, E2F8, URI1, CEP350, P2RX4, RBBP8, KAZN, COIL, OSTF1, MDN1, CASP8AP2, NIPBL, ERCC6L, RPS6KC1, HMGB3, SNW1, AFTPH, PSMD11, NAA10, DCUN1D5, TCERG1, SYNJ1, PPP3CA, CARHSP1, CARS1, UBXN4, RELCH, RIOK3, BRD7, CHAMP1, LRRC46, GATAD2A, BORA, RASA1, CHD1, DAXX, MSH6, FSCN1, PSIP1, MOCS3, OPLAH, LMNB2, BCCIP, H1-8, PRKAR1A, YAP1, ORC1, POLH, NFKB2, UTP14A, UFD1, PRKCB, RRAGC, NRAS, PIK3CG, PNKP, TSSC4, WDR11, ZNF598, EIF3J, COG5, NCOA5, AKAP12, EDRF1, MGA, SACK1H, EEF2, TBC1D22A, CNKSR1, RPL7, MARCKS, DYNC1LI1, ANKRD27, MTA2, RPL23, RCOR1, MCM4, PHAX, NDC1, CENPU, SUPT3H, TOP3A, RRM2, UBE3A, BAZ2A, SVIL, TCF20, ATXN2L, DPF2, EIF1AD, PIK3C2A, MAP2K4, MARF1, NSL1, VPS53, NDRG2, DDHD2, HOOK3, NFATC3, NUP62, NCOR2, ADD1, SEPTIN2, OXSR1, TPM2, HNRNPU, PDZD8, BICC1, PAWR, SEMA4B, SLC4A1AP, APPL1, PPP1R12A, TAX1BP1, DYNC2I1, BSDC1, GFPT1, MFSD8, SPRTN, HEATR5B, NME5, STRBP, NEMF, GTF3C5, MAPK7, NUP42, APTX, MTM1, ALKBH5, ARCN1, COQ9, MYBBP1A, MAP7D1, APBA3, SKIC2, NCAPH, RPRD1B, FKBP3, NCOR1, ZNF318, FAM177A1, QSER1, SRSF5, ACBD5, UBA1, TMF1, NFKBIE, IWS1, CDC20, BLTP2, WASL, DENND5B, TRIM2, TAOK2, API5, MEA1, CCT5, PUS7, SARNP, ARHGAP12, ZC3H18, CHD4, PGRMC1, CIT, SCFD1, TYW1, GPD2, UCKL1, PRKAB1, ALDH18A1, CBX3, ADAM9, RIC8B, SRSF4, REPS1, SNX5, MON2, DCLRE1A, RIC8A, SLU7, INTS11, TTC39B, SNAP91, NUSAP1, ZDHHC6, APC, TMEM192, PTGES2, EIF4G3, RECQL, FTSJ3, ZBTB17, LNPK, DDX6, SMAP1, ZC3H14, PDIA6, HNRNPCL1, GFER, SNX30, TRIP4, TSC2, TAF1, ATG2A, ZBTB21, TNRC6B, KRT5, GNL1, ECPAS, SENP1, SALL4, RBM15B, ITPR1, MYH10, IRAG2, DDX20, KHSRP, RABL6, ATXN2, IQGAP3, FAF2, CD2BP2, H1-10, ZZEF1, CGNL1, SIVA1, GDAP2, XRCC1, INTS13, STAU2, CAMK2B, WDR26, CEP97, GPI, PAK2, ABI1, HGS, MARK1, TOE1, MRPL46, SRP14, MTDH, POLR1A, NCAPG2, GOLGA4, TPRN, WDR81, KIF2C, RPLP0, KANSL3, SSB, DDX41, SARS1, STAM2, MUS81, CCNE1, CLASP1, XIAP, MTMR4, NCBP1, DGAT1, HSDL2, DOP1B, USP8, RPRD2, AP2M1, R3HDM2, RNF20, GMFB, NUCKS1, ABCF1, RBM25, KRT19, YEATS2, SPAG1, VPS13D, EPRS1, DDX21, BDP1, RMP64, PPP1R37, CD2AP, BRCA2, CCT8, MVB12A, COPA, BRD2, PRRC2C, MIA2, SDAD1, GAPVD1, GCOM1, CANX, VDAC2, HMGB2, MEN1, SRRT, CCDC6, RPA2, SMCR8, DPYD, BTF3L4, UPK3A, EXOC4, HDGFL2, BORCS5, DIDO1, TP53BP2, CAD, CEP43, SRSF11, PRKAR2A, ECT2, BPTF, USP10, FUBP1, SLC25A46, SFPQ, SCRIB, USP13, VPS9D1, MYLK, ASAP1, EIF2S2, CRYBG1, ZRANB2, AKT2, TRIOBP, R3HCC1, RANBP3, DIABLO, BAG3, OSBP, PRKAR2B, CDC16, PEX14, RABGAP1L, PHACTR2, SNUPN, NME2, FRA10AC1, ZNF462, RAB3GAP2, MYO5A, WIZ, IVNS1ABP, SUDS3, HNRNPUL2, ZFYVE16, CABIN1, VAMP8, ADAM17, CEP41, TPI1, DDRGK1, CAMKK1, SPACA5, SPINT2, ARHGAP25, PKD2, MAST2, IMMT, PLEKHA5, LMBRD1, KIF11, DSG2, WDR70, DCTD, PDXDC1, CDC123, YJU2, PADI2, ABCB5, ZFAND6, ABCC10, USP4, PUM2, UACA, STAM, WTAP, PARP1, PPHLN1, SMIM8, TSC22D1, ARPP19, ANP32B, PCNP, KMT2D, BLTP3B, GTF2F1, CCNC, PLEKHA1, FERMT2, GTF2E2, DBF4B, TTC3, ADNP, NUCLEOLIN, HNRNPDL, CRACDL, LUC7L2, PFKM, SUFU, IFT38, GPA33, MARS1, SYMPK, ERCC5, NACA, SULT1A1, SYNCRIP, URB1, SFSWAP, CHFR, GSTA1, SRRM1, POLD3, RCC2, HMGA2, WASF1, KIF4A, VDAC1, ABI2, ODC1, DHX9, ARHGEF16, ZNF638, GPR137C, CLUH, HECTD1, TXNDC9, ICE1, MIA3, TUBGCP6, SF3B1, TOMM70, LEMD3, TMEM94, SLC11A2, VCF1, GGA1, PNO1, DNTTIP2, STK11, SMYD4, MDH2, RPL34, BARD1, HPS4, SIN3A, NUMA1, TBC1D10B, NLE1, OPTN, ACLY, POLK, ICA1, SPTBN2, KDM3B, PPA2, BOD1L1, CSNK1E, HIRIP3, AP1M1, VTA1, BYSL, TARDBP, PKP4, JPT1, LYAR, TBCA, OTULIN, EEF1D, RFC1, SMARCA5, PABPN1, PUF60, PRPF3, SOD1, BCAS3, PPP1R9A, DBNL, PRKD1, LIG1, GPT2, AGFG1, RETREG3, PDCD11, SLC37A4, P4HB, TBC1D2B, DNAI4, GAB1, KIAA1143, RECQL5, MAP2K6, FAM120A, DDHD1, AK2, CGN, GAPDH, POC1B, PDLIM1, EPB41, STIP1, DEPDC1, TJP2, FURIN, NSD1, RAB6A, SNX1, POLR2A, NUP50, YTHDF2, EPS8L1, IRF2BP2, EAF2, AHNAK, OCLN, ARL14EP, CISD3, SPAG5, EEIG2, NANS, POU2F1, BRI3BP, PRIM2, SRP72, DUS3L, ARID3A, KIF13B, HID1, RAB1A, TLK1, HLCS, CCDC9, HSPA5, SNX3, CTDSPL2, USP7, LMO7, SEPTIN7, PAICS, GPBP1L1, PMPCB, TLN2, SOX13, NUP98, SYNRG, ZC3H7A, FKBP15, LDLRAP1, EPN1, RYBP, UVRAG, COG8, SEC62, RPAP3, OGFR, DNM1L, PASK, RBM28, PNPLA7, CTU2, MED14, ANO1, UBE2T, THOC2, GPS1, DCP1A, ANKHD1, SUPT6H, PEX5, AKAP8L, HSPA4, PDLIM5, BRAF, ZSWIM3, SHF, PRPSAP2, DCAF1, RAB8A, BOP1, MTFR1L, RSPH9, TPD52L2, CCT4, GOLPH3L, CASP7, CAPRIN1, MACC1, MED25, FERRY3, STARD10, LLGL1, PKN2, WDR76, SLK, SUPT16H, TOR1AIP1, SEC63, EIF2A, SYTL2, SLAIN2, MAGI1, EHD4, SHROOM3, REV3L, DTL, CEP162, TTC31, FKBP10, TOP1, HBZ, SASS6, GIT1, SPECC1, CNDP2, SORBS2, BCAS2, MYEF2, ACBD3, ZZZ3, MOB1A, ZC3H4, PPP6R1, PPIP5K2, RESF1, FRYL, EML4, ARHGEF10, PGM2L1, STMN1, IQGAP1, NHERF1, MRPL12, ISYNA1, CCDC88A, ICE2, GRHPR, NAA50, RABL2B, SORBS1, BCL9, RNF10, IGHMBP2, CCDC12, LMF2, USP37, EIF3D, PACSIN3, CSE1L, LEO1, SH3BP5, FLAD1, EIF2AK3, ZAR1L, SMN1, CWF19L1, KLC1, SACK1G, CYLD, SEC24B, VPS35, UQCC4, RAB11FIP5, KIAA1671, SNAP23, KDM5C, DHX38, MIOS, KIF27, SLC20A1, SCYL1, TRIM69, BAP1, NDUFA7, CNOT1, G3BP1, RPS10, FRMD8, CEBPZ, SNPH, STX4, BRAP, SENP7, MAP1B, SMTNL2, CDCA2, DYNC1I2, DCAF8, RALGPS2, DOCK5, PPIL4, SEPTIN6, TRAFD1, LRRFIP2, TMX1, LRBA, ST13, BRD4, STX18, MATR3, PINX1, PCF11, RAB32, STK3, ADD3, SYTL1, FAM107B, QARS1, IFT57, ACTR2, PKM, SLC7A9, TRIM28, PKMYT1, NBEA, PATL2, RABEPK, SF3A1, HSP90B1, CCDC61, SNRNP200, CFDP1, OVCH1, FBXO42, BUD13, LAP3, CYP4V2, F11R, PDAP1, MCM3AP, KIF16B, RBM43, FNBP4, KIN, ASMTL, RB1, VIRMA, INTS1, CECR2, KIF3B, WNK4, LPP, LSM14A, SUN1, HIRA, LYST, CBX2, TBC1D13, CDAN1, HSPA9, RPL6, SKA3, TIMELESS, EHD3, CTPS1, ARID1A, VAMP7, OGA, NSUN2, MTUS1, PLPBP, TRIO, SFR1, RCOR2, RHBDF2, AP3D1, THOC5, HSP90AA1, CENPT, HCFC1, HAUS7, KARS1, GLMN, TCOF1, UBAP2L, UBR5, CRAMP1, USP5, GPM6B, ACTA1, TIAM1, ZNF326, CACTIN, TOP2B, SSH3, LLPH, EIF3G, DYNC1LI2, MKRN1, CDCA8, BAZ1A, PPFIBP1, GMDS, POF1B, MORC3, RIF1, RBBP6, ITSN2, PNISR, TMED8, METAP2, SGIP1, RAPGEF6, TES, NAP1L4, ZC2HC1A, NOP53, FBXL4, SPAG9, TPR, AHCYL2, CHAF1B, ACSBG2, PARN, OXR1, TSC1, CDCA3, DDX4, DENND1A, GEMIN5, ESPL1, MRE11, MORC2, CSTF3, YKT6

Column: elife-104255-supp3.xlsx-Class_I-GeneSymbol
Genes (115): ARID1A, ARID3A, HIRIP3, RETREG3, BCL9, MTMR3, CRACDL, RIF1, MCM2, FNTA, ITPRID2, PCM1, NPAT, C2CD2L, LIMCH1, DCUN1D5, TLN1, SMN1, ZAR1L, PHF6, MTM1, LYAR, POGK, KIF13B, PATL1, RPTOR, STK26, DYNC1LI1, TBC1D5, SPTBN1, CTTN, THOC1, PI4KB, AHCTF1, NUP214, ABCF1, LBH, SLC4A1AP, UBE2O, NUP98, SACK1H, ATXN2L, RGPD5, DDHD1, SYTL2, APOB, RFC1, DBNL, LIMA1, ELL2, BCCIP, CAPRIN2, LIG1, ANAPC2, PSEN1, MAPKBP1, TNRC6A, PACSIN3, RAB11FIP5, RAD54L2, TMX3, NUP88, SLAIN2, AKT1, IRF2BPL, PTGES3, MAGI1, ALG13, NASP, RANBP3, MED14, HABP4, G3BP1, PFKFB3, UBE4B, OGA, PCF11, ZNF462, DVL2, RPRD1B, PPP3CB, GATAD2A, SSB, GTF2F1, FAF2, MAP7D1, ZC2HC1A, NKTR, WASHC2C, DDX20, WRN, DNAJC2, TLN2, UNG, WIPF2, TACC3, CHD8, LDLRAP1, BIRC6, SKA1, EIF2S2, ERC1, UBR5, PHF14, MAST4, PARD3, ACBD3, HBZ, YBX2, CHAMP1, UHRF1, PPP2R5A, EPB41L3, MCM4, EIF4ENIF1

Column: elife-104255-supp3.xlsx-Class_II-GeneSymbol
Genes (1067): TLK1, SPAG1, AKAP1, SUCO, PTPN2, CCDC6, LRIF1, CSTF2, IGF2BP3, ADRM1, TNRC6B, RPS6KB1, MGA, RNF40, DDX46, UHRF1, RANBP1, CCNE1, KRT18, MON2, NMT2, PRRC2B, TNK2, DQX1, EHMT2, TARBP2, NIPBL, PHACTR4, RASAL2, RESF1, COQ9, OSBPL11, HROB, KIF22, EFCAB7, CBX2, TRIM69, LARP4B, PNPO, REEP6, MOV10, RNF20, DDX18, POP1, WFS1, BRF1, RPS6KA1, TSEN34, HSPA4, VPS50, DAP, GIGYF1, HDGF, VAMP2, GAB1, EPS15, SENP1, AAK1, MOB4, ZSWIM1, MCM3AP, WASF1, MOCS3, RAD52, PIK3C2A, MFSD8, USE1, PPP2R5A, METAP2, RABL6, NSUN2, POLDIP3, SPECC1, NUP214, SPTBN1, CKAP5, GTSE1, LSM14A, PELO, RAPH1, ICA1, UBAP2L, PELP1, ARHGAP12, MFF, CNNM4, SORBS1, SRSF11, CHD7, LUC7L3, POLD1, SEC22B, GPBP1L1, GOLGA3, KMT2C, CHD1, PAK4, LSM12, ATRX, EIF2AK3, NUDT22, IFT54, DPF2, MAGI1, ZFYVE9, TRAPPC12, NAA50, BTBD9, CEP97, KANSL3, SNX1, CXADR, DLGAP5, NCAPH, VARS1, ARFGEF1, KLHDC1, SRGAP2B, HTATSF1, SGIP1, HAX1, EPS8L1, DENND4C, TAOK2, PDZD8, EIF2AK2, SLTM, DCAF1, SLC7A9, AHCTF1, RALGAPA2, ANKLE1, GCNA, HIRIP3, HSPBAP1, TBC1D15, FANCM, DGAT1, LPP, ZNF830, PSMA5, SEC63, ALDH16A1, RPRD2, ARHGEF12, ZC3H7A, TYW1, FGD6, MAP1B, PUS1, RETREG3, SNX5, MUS81, STBD1, CHURC1-FNTB, WDR44, DHX38, RNF10, BOLA1, SYNRG, MDC1, EIF4G1, TAF9, GTF2B, DHX29, MYO5A, TBC1D8B, DBNL, SCAMP1, TFRC, SNAP23, SNX3, ICE1, OCLN, NSD2, GPM6B, AKIRIN2, CDC42EP4, NHERF1, AFG2A, SBNO1, SNAP91, NEMF, TAX1BP1, DYNC1I2, NONO, SASS6, NDEL1, WASHC2C, EML1, SEMA4B, MED25, PPP2R3A, SSH3, RAB4B, ZFYVE16, ALG8, EAF2, NRBP1, CENPT, MTM1, PLEC, NCOR2, PACS1, EPRS1, ILRUN, EML4, CDC123, SUPT3H, ATXN2, BSDC1, CHAMP1, ARHGEF10, CSDE1, EI24, STX4, GIT1, DOCK7, ENAH, MASTL, SGO1, MAST2, PCM1, SOD1, MARS1, CD2AP, NUP188, SSX2IP, REPS1, WTAP, DMXL1, NSL1, KRT19, XRCC1, ICE2, NOLC1, ECT2, DYNC1LI1, GAREM1, ADNP2, MIA2, CAST, PNN, SUPT5H, UBA2, RPP38, RBM44, POLR2A, KAZN, DCTN1, CNKSR1, KDM3A, FAM50A, DHX9, MCM6, LIN54, UBXN1, EIF2S2, ARFIP1, ZNF839, RANGAP1, ITSN2, GAPVD1, RNASEH2B, CDCA3, CTNNA2, TIAL1, EHBP1, BLM, PHACTR2, MDN1, MTDH, MRPL46, VIRMA, MISP, HNRNPCL1, DIP2B, RECQL4, ETAA1, STX18, EPN1, SMYD4, EIF4ENIF1, SMAP1, NEDD1, TDRD3, LRBA, ADD3, CDAN1, DNMT1, AKT1S1, TNS1, CDK11B, RAB11B, ZC3HC1, GPR155, KIAA1671, UBR4, PHKB, TCEA1, BPTF, TDRP, EIF4EBP2, MAPK1, POF1B, DENND1A, HMGA2, SNX17, ABI1, ALDOA, R3HDM2, PPP1R12A, RNF8, MED14, RBM28, ARHGAP11A, PPIP5K2, CHD8, MYO3B, RPAP1, BCL2L13, TMEM38B, SETD1B, TRIO, ELL2, RANBP3, USP5, PACS2, SMC6, LIG3, PKD2, ZRANB3, MATR3, FERMT2, CDV3, ZC3H13, ANKRD17, PRIM2, CCP110, KIF2C, TPM2, PKP2, RBM8A, POLR1F, UBN2, CHFR, GATAD2A, VPS13D, PDCD11, GOLGA4, POLR1A, RBSN, RYBP, ANK3, TYRP1, UBXN7, SLC25A46, HOOK3, CEP162, INCENP, TCF20, GORASP2, CEBPZ, TRIM2, GPD2, ZGRF1, STRIP1, TAOK3, DVL2, MTUS1, NUP35, TBC1D22B, NVL, MAP7D2, SF3B2, SHF, ATXN2L, APOOL, PRAG1, DUT, HYPK, ARHGEF16, DCP1B, SPATS2, MKI67, SLAIN2, NBN, LRRC46, TNRC6A, VAPB, RTN1, ITPR1, DAPL1, FBXL4, TJP3, CDC23, NELFE, GYS1, ANKLE2, TRIM36, SUPT16H, EXOC4, ATP2B1, NFKBIE, STAM2, LARP7, RSF1, PTPN1, SZT2, ARHGEF19, WNK4, THYN1, OXR1, NDC1, KIF3B, ACBD3, SOX13, TOP2B, NUP42, PLK1, WNK1, ZZZ3, ARK2N, RAB3IP, TJAP1, SYTL1, SYNJ1, SPTBN2, EIF3E, PHF6, HAUS6, HGS, SPIRE1, ZAR1L, NOMO1, BLTP3B, VPS36, AGGF1, ABCC1, MAP4, EIF4B, SEC62, STXBP2, WDHD1, CTU2, PAF1, TARDBP, CNOT1, RGPD5, BIRC6, RBBP7, NUCLEOLIN, CTDSPL2, COBLL1, NUP153, PASK, EPG5, WDR81, BUD13, FAM114A1, OGFR, USP37, RNASEH2A, POLE, TOP3A, PDXDC1, FNBP4, HMGB2, BAZ1A, DEPDC5, QARS1, TSC1, EIF3CL, LPIN1, CLIP1, USP10, NCAPD3, WDR43, CDC16, SETD2, CIRBP, CDC20, TDRKH, FHOD1, TICRR, PLIN2, RPL19, CENPU, BRD4, CCDC66, EIF3H, ZFR, PYM1, TOPBP1, CUL4B, ZNF609, MAP4K4, SARNP, TRIM25, RPTOR, CCS, HEATR6, LARP1B, SLMAP, BRCA1, CAMKK1, MIA3, BRI3BP, ZNF516, CNOT4, PPM1E, SYPL1, CFL1, ZNF462, PIK3R4, PAN2, TMEM209, APTX, NFATC3, JPT1, SUN1, DACT1, TSNARE1, SMARCAD1, TRIM24, RPS11, CASP10, TJP1, ARCN1, AGBL5, TATDN2, SEC24B, TMPO, EXOC7, ARID1A, ERCC6L, WDR76, SACK1G, SEC61B, C1orf116, CGN, MAP2K4, HDGFL2, TBC1D10B, UBAP2, PARD3B, SFR1, ADNP, ASPSCR1, GPT2, PTK2, TBC1D10A, PRKCD, GEMIN5, TPR, YWHAB, CAMK2B, ANKHD1, SRPK1, SCAF4, MSH6, DOCK5, SOWAHA, TRAK1, MARK1, KIAA0513, IGHMBP2, ERCC5, UBE2J1, AVEN, FAM135A, FERRY3, PTPN14, HSF1, PRKD1, IVNS1ABP, ATG2B, UCKL1, DPYD, NSFL1C, LMF2, LBH, MAPRE1, ANAPC2, DDX20, KATNBL1, DTL, TRIP4, KMT2D, CFAP410, AFDN, SVIL, DNAJC2, PAPOLA, USP47, SENP7, TNIK, EIF4H, SYCP2L, EHMT1, PPP1CA, VCPIP1, BRD7, PPHLN1, CHAF1A, LUC7L2, ARHGAP35, TCOF1, YWHAE, NPM1, UFD1, ANP32E, NCOA5, COIL, BAZ2A, NCAPG, H1-8, SRRM2, RPS3, LARP4, HUWE1, NCOA2, SRP14, PLIN3, DAZAP1, XRN1, NCOR1, XPO4, YTHDF2, PSEN1, SALL4, MED1, PPP1R9A, PAPOLG, CAMSAP1, ZZEF1, PRPF3, LEMD3, TMX1, LMO7, AKAP8L, NPM2, EPS8, APC, RMP64, BAG3, PUM1, POM121C, NOMO2, RTN4, MCM2, CDC27, CDK13, PACSIN3, RAB11FIP5, ESPL1, DCUN1D5, L3MBTL4, DDX6, SERBP1, DCP1A, PI4KB, SND1, XPC, MADD, MAPKBP1, TPRN, MACF1, FRYL, DHX36, BDP1, TRIP12, RTF1, TOMM70, SMN1, TDRD6, TOP1, PARD3, CNOT2, SOS1, CIT, DBF4B, TACC3, TPX2, APBA3, URB1, ZNF638, STT3B, TSC2, GDI2, BLTP2, USP24, MELK, ACIN1, GOLPH3L, NOP58, PABPC1L, EVL, ATF7IP, DHX34, CEP41, PDLIM5, ORC2, SEC16A, NBEA, LYST, DDX21, PPP2R5C, SKA3, ARMC9, SLC20A1, GOLGA5, NUP155, HEATR1, SLK, KLC1, ITPRID2, MAP2K1, CAPRIN2, RPAP3, CDCA8, CEP192, PDCD4, SYNCRIP, MCM4, CRACDL, PLAA, DNAJB12, BORCS5, SPAG16, SRCAP, RALGAPB, CAMLG, SBF1, ACSBG2, ARHGAP17, PPP1R13L, DCAF8, PPP1R21, SF3B1, PCYT1A, HPS4, ZNF326, LIN28B, ADD1, SEPTIN11, HTT, PCF11, NUFIP2, MB21D2, CTR9, CARMIL1, GRAMD2B, DNTTIP2, RAB6A, MCOLN2, PNKP, RIF1, EXOSC10, SMC2, PRRC2C, EPB41, PICALM, ALG13, EPB41L3, ATF7IP2, NCR3LG1, CYLD, C8orf33, TOR1AIP1, AGFG1, FUBP1, KPNA2, WDR33, PHF14, ARHGAP25, GTF3C6, CCDC124, LIG1, CHD4, BTF3L4, TAF7, CHAF1B, ELAVL2, EIF3A, ZC3H18, DYNC1LI2, SCFD1, WDR70, RPS27L, LRPPRC, PBRM1, SYTL2, GPHN, TVP23B, EIF3G, WEE2, PLEKHF2, MTOR, MDM4, SAFB2, RARS1, NAB1, NPAT, BAP1, NAPG, NAA10, STAU2, DHODH, LIMCH1, RNF213, ZYX, BCL9, MAP7D1, BOD1L1, PKMYT1, MIDEAS, PSPC1, RECQL5, CERT1, MPRIP, RBBP8, ARID4A, GPS1, TBC1D5, ZC3H10, NASP, STK10, YWHAZ, TNPO2, DDI2, CASP8AP2, SLC25A13, TOM1, EIF2A, SCAF11, PHAX, ZNF277, STAM, NUP205, DDX3X, COG8, GAK, IRF2BPL, STIM1, CBX3, WIZ, SON, STK31, BUB1B, COG5, UBE2O, YBX2, MARCHF7, RBM6, PNPLA7, RRAGC, ZBTB21, FBXW7, PDS5B, EXOC8, AP2A2, EEF1G, MARK2, RAB11FIP1, PADI2, OCRL, SSH2, PEX14, ADAM9, ZMYM3, RAB27B, GTF2F1, MICALL2, SEC24D, R3HCC1, FAM107B, DNAI4, THOC1, NFKB2, BUB1, DONSON, RPL32, MKRN2, LMNB2, SETD3, IQCE, SLC39A7, ITCH, NUP50, QSER1, KRT5, NGLY1, MYCBP2, LIMA1, HECTD1, UBR5, CLUH, UBE4B, GSE1, PIK3CG, AHNAK, CDCA2, HIRA, APPL1, KDM3B, STX5, TAF1, ZFAND6, BCAS3, GTF3C5, MLH1, ZNF217, AGAP3, SRRT, PPP6R1, ZUP1, EIF5, AMDHD2, HDLBP, KATNB1, EIF4E, SMPD4, NACA, FLII, LSM14B, BLNK, PKN2, CLSPN, IRAG2, G3BP2, NUP98, RBBP6, ATAD2, STAMBPL1, ATP5PB, FNDC3A, NEK1, TDRD1, U2SURP, PUF60, SNRNP200, VMA22, SOX3, PRP4K, PDLIM1, UBE3A, SNW1, TTK, CC2D1A, NCBP3, KTN1, MORC3, SFPQ, AFTPH, PPP1R7, HASPIN, NANS, MINK1, PAK2, TFG, PSMD4, URI1, CFDP1, CABIN1, TRIM33, PLEKHA5, RPS10, SIN3A, RPL7A, BAZ1B, RGPD4, MYLK, MARCKS, ABCF1, MLXIP, CDC6, NUP107, PNISR, REV3L, ANP32B, FAM120A, RPS6KA3, POLR2M, XRN2, MEN1, ARFGAP3, MCM10, KIF11, EIF4G3, RFC1, DBN1, CRYBG1, KDM5C, TACC1, PPP4R2, CCDC61, ACBD5, POLD3, PXN, SLC4A1AP, CTNNA1, NUP210, ZNF618, MCM3, NUCKS1, LLPH, MYEF2, SRRM1, MACROD2, SIVA1, KIF13B, EP300, MTA1, RRM1, EIF3D, NCBP1, CNKSR2, POLA1, TPD52L2, BTBD8, BRIP1, NME5, CLASP1, MIS18A, HIC2, DKC1, KIF1B, ZNF318, ANLN, ATAD5, BRCA2, UPF3B, IWS1, SEC23IP, BCL7A, UTP14A, DAXX, LYAR, DUS3L, NUMA1, ESCO2, HABP4, SNX2, DCLRE1A, SORBS2, MDH2, PCLAF, AOX1, SSB, FCHSD1, BORA, LEO1, HNRNPAB, LNPK, VPS53, MUC4, INTS12, ZBTB2, HELB, ULK3, ACLY, HCFC1, CCDC9, PAICS, RAB23, BARD1

Column: elife-104255-supp3.xlsx-Class_III-GeneSymbol
Genes (183): NDC1, RPS28, SKA1, NCOR2, DHX15, PARG, BRAF, ECT2, TSC1, PPP1R12C, HSF1, RTN4, NCOA2, TRIM36, ZC3HC1, BDP1, NBN, CAPRIN2, EIF1AD, GAK, PARP12, AKIRIN2, PXN, LIMA1, MAP1B, MSH6, HDGFL2, SYTL2, TNK2, MCM4, ITPRID2, OXR1, GTSE1, TPBG, RPA1, USP37, RAB11FIP5, ZMYND8, ATXN2, ZNF326, GRSF1, EDRF1, SOS2, AKT1S1, LARP4, PPP1R37, ARHGAP5, CLIP1, SYCP2L, HDAC6, NUP153, MARF1, CLASP1, PDXDC1, GPT2, PHACTR4, ADNP, RRM2, NUP155, RECQL4, CEP192, VCF1, EIF4ENIF1, DYNC1LI1, AGFG1, ENAH, MTUS1, KRT5, PATL2, GABPB2, ARAF, MAP7D1, CTR9, SPECC1, ANKHD1, AAK1, MAST4, MVB12A, XIAP, SF3B1, TICRR, REV3L, ARCN1, XRN2, CGNL1, CBX2, WASL, SUDS3, NUP188, RIF1, PSPC1, CCNB3, SVIL, ORC2, CNOT2, POC1B, CASP8AP2, KIF13B, SFPQ, FAM120A, EXOC2, NDRG2, RAPGEF6, WIPF2, TCOF1, NUP98, PDLIM1, EXOC4, PCM1, MINDY1, RABL6, ARID1A, UBAP2L, STK31, KIF15, PAPOLG, RPS10, ZMYM3, TBC1D4, SON, KHSRP, MKRN1, ANLN, SRRM2, PPP1R12A, MAP2K6, ZNF292, TBCA, BRCA2, RGPD5, MICALL2, YEATS2, NBEA, TLE3, TPR, INCENP, NVL, PCNP, ZC2HC1A, EPS15, MAP3K7, GPS1, TOPBP1, HPS4, TJP1, BRF1, ZFP36L1, PASK, DENND4A, NUSAP1, DNM1L, MTA1, RPS6KB1, TRIM69, ZNF609, GATAD2A, TDRD1, ACBD3, CEP97, NUP88, TNRC6A, NUP35, RGPD4, MASTL, F11R, SRCAP, IRAG2, CDC25C, BAZ1B, TSC2, UACA, HAUS6, TUBGCP6, SPAG5, CLUH, SSX2IP, HNRNPM, KDM3B, PHACTR2, SOX3, YKT6, MAPRE1, NASP

Column: elife-104255-supp3.xlsx-Class_IV-GeneSymbol
Genes (376): ZYX, OSTF1, PARP1, KTN1, ZNF609, NOMO1, THUMPD3, CTR9, WAPL, WASHC2C, SUB1, SLTM, PAPOLA, NAA10, AKAP12, TDRD6, CLPB, CDT1, HIC2, MAP7D1, AFDN, TOP2B, KIAA1143, GTF2F1, ODC1, ARHGEF16, GTSE1, CFAP410, DDX46, ZNF638, NACA, CDC25C, ZSWIM9, CAST, PBRM1, ATF7IP2, MAPK7, TRIM28, TRAPPC9, SMARCAD1, CCDC22, PCNP, ITPRID2, ATAD5, INTS6, MARCKS, SCAF11, DOP1B, TBC1D15, CLSPN, NHERF1, POGK, DDX20, DNMT1, HSP90B1, ALG13, PCM1, PDS5B, NUP210, G3BP1, USP9X, VMP1, DDX19A, PNO1, MPRIP, MYOF, NUP153, SUGT1, MRE11, RTN4, NOP53, RALGPS2, NAT10, TOM1, EEF1D, AHNAK, RAB11FIP5, LARP1B, FKBP10, VAPB, PIK3C2G, MKI67, TIAM1, PPIE, NDRG3, FUBP1, LRRC40, LMF2, PADI2, SEH1L, SPINT2, ERRFI1, HMGA2, MTFR1L, AP3D1, EIF4B, SRP72, TJP2, SMCR8, SQSTM1, TBC1D10A, WDHD1, SGIP1, EHD3, VPS13D, TRIM69, ESPL1, SZRD1, CBX3, UBXN4, RCOR2, EIF6, CNNM4, RABGAP1L, SLK, CTTN, STIP1, MYCBP2, CCDC124, GADD45GIP1, BAZ1B, UBN2, H1-8, ICA1, G3BP2, RGPD5, NUP85, CHD4, MDC1, RNF113A, INCENP, RESF1, PDIA6, TTK, OVCH1, EIF2A, SCYL1, DDHD2, CEP97, RIF1, NUP35, POP1, CEP41, EPB41L3, RAB11A, SYTL2, MYH11, IRAG2, CANX, PRDX6, SEC16A, WFS1, DKC1, FAM114A1, LMO7, BTF3L4, SAFB2, EIF4ENIF1, MAP4, TACC3, CAMSAP1, WRN, SNPH, TOM1L2, PAIP1, CECR2, RBM19, NUP54, H3C15, UBR4, EIF5, VPS53, NMT1, SRRM2, NUCLEOLIN, CDCA2, STIL, FANCD2, COXFA4, RGPD4, UBE4B, EIF3H, MIA3, SVIL, BORA, SRCAP, APOO, FLNA, MAP4K4, MTUS1, R3HCC1, CDCA3, CAMK2B, INTS11, PPA2, SIL1, EIF3G, ANKS1A, EIF3CL, DOHH, NUP88, NPM1, GPHN, RANBP3, ZAR1L, SLC4A1AP, RRP1, YAP1, VWA5B2, OXR1, HDAC2, WDR33, SPTBN1, PTPN2, GOLGA4, CNKSR1, SOX3, SLC37A4, WDR44, DCTN4, OPLAH, EIF5B, PAWR, C3, TTC3, DHRS7B, LIN28B, ARHGAP5, LRPPRC, TSC1, EHD4, TNS1, HGS, OGFR, CRACDL, PDAP1, TP53BP1, CDC5L, WDR47, C2CD5, ZNF326, EML4, GART, AHCYL2, EIF4G1, KIFAP3, SF3B2, SENP6, PRRC2C, PKN2, CNKSR2, TMED8, EDC4, PRKCD, EIF3J, CHD1, GPALPP1, TRIM2, TTC5, ISYNA1, RPTOR, TSC2, CDC23, CHAF1B, LIMA1, LIG1, COBLL1, ARHGAP25, MUC4, MFF, STT3B, BOD1L1, TLK1, TUBGCP3, GATAD2A, SUPT5H, RPLP2, XRN2, SKA1, BCAP31, NHP2, ALG8, RAB8B, POLR3D, RAB8A, RAB11FIP1, HABP4, PCLAF, STAU2, CENPE, XIAP, CDAN1, SSX2IP, TDRKH, CARMIL1, MTMR9, NSFL1C, PPP1R9A, SEC22B, MTMR4, YARS1, BSDC1, DAXX, FTSJ3, RFC4, MTDH, TRMT1L, GEMIN5, RAB3GAP2, NUSAP1, PTGES2, COPA, POLD3, SCRIB, MDN1, DDRGK1, TYW1, MAP1B, NSD2, KLC1, IQGAP1, TIMM8A, PTPN12, IFT38, UBA2, NLE1, NT5DC1, BLTP3B, RFC1, ACSBG2, ERCC6L, R3HDM2, PEX16, AHCTF1, UBE2T, RPAP3, TTC1, RPA2, SYTL1, SEPTIN7, JPT1, ENAH, KIAA1671, NSD1, CDC27, BARD1, CAD, ARHGEF10, SLMAP, RALGAPA2, EPRS1, DDX21, MIA2, UPK3A, IGF2BP3, HAUS6, RASA1, EXOC4, NRBP1, SP1, PPP4R1, GTF3C5, ACTA1, STK10, EIF4E, ATG2A, SSB, CALD1, METAP2, PARD3, TES, HUWE1, CLINT1, SRRT, HECTD1, TCOF1

Column: elife-104255-supp3.xlsx-Class_V-GeneSymbol
Genes (242): FNTA, AKAP12, CEP41, TIMM8A, MAP4K4, SETD2, COBLL1, DSP, U2SURP, GOLGA4, APOB, DCAF8, APBA1, SON, EME1, GBF1, CDC6, AP2M1, CNDP2, HUWE1, PSMD11, PCM1, RBBP7, BORA, ATRX, SF3B1, NEK1, SUB1, GOLGB1, TPD52L2, RNF213, RAD23B, UBR5, MAP1B, PARN, NDUFA7, DCTN1, ERCC6L, USP37, PLIN2, EIF5, APTX, MYCBP2, TJP2, TACC1, TMEM192, LARP1B, ERCC5, PRKCD, EIF4B, GEMIN5, GFER, ITPRID2, BIN1, RAD17, BLNK, RBBP6, SALL4, HDAC1, SHCBP1, PHRF1, ZNF318, PAWR, RCOR1, ASMTL, HMGA2, ATP5IF1, MAP7D1, CAMSAP1, EAF2, TNRC6B, ALDOC, SKA3, NAP1L4, HNRNPAB, ZNF638, ABR, PACSIN3, BRD7, CDCA7, DNTTIP2, ACLY, SLC11A2, SF3A1, TJP1, MSH6, RPLP0, SHROOM3, PSEN1, RPS6KA3, ASH2L, OTULIN, CDV3, FAM114A1, ARK2N, SYTL2, KLHDC4, DENND4C, DDX3X, C2CD5, BCL7A, TNRC6A, TMEM94, NHERF1, ZAR1L, RHBDF2, RGPD5, GCNA, MEA1, PRKAR2B, ADD1, STX6, FUNDC1, UHRF1, KTN1, MCM2, DPF2, LMO7, TDRKH, UPK3A, TDRD9, CANX, TRIP4, RAB11FIP5, EDC4, USP7, MYH9, MOB1A, HNRNPK, DKC1, SMIM8, MEPCE, DBNL, HID1, FEZ2, HSPA9, ABCF1, RPL37, FKBP15, CARMIL1, LAP3, BCL2L14, ZBTB2, HTT, TLN2, CENPE, DBN1, SMN1, PPIP5K2, MYOF, PDIA6, PLA2G4A, PPIL4, DIABLO, ECT2, HEATR6, FANCD2, RTN4, ALG8, UTRN, SGSM3, USP4, DYNC1LI2, HABP4, EIF5B, RELCH, PFKM, EPB41L3, CDC45, CAMK2B, IPO5, NACA, CDC123, LOC102724023, PRRC2B, ANKRD27, SKIC2, LIMA1, RIF1, TOP2B, MRE11, KIF15, DEPDC5, RPLP2, WDR81, SMG1, NUP205, KIAA1143, SORBS1, AHNAK, CENPC, CHAF1B, EIF2S2, ATF7IP2, TLN1, RAB11FIP1, G3BP1, RETREG3, ANLN, STK3, MYBBP1A, UBN2, YBX2, WNK1, UQCC4, SRBD1, E2F8, TAF7, TDRD6, BSDC1, SRPK1, LRBA, RBBP5, CARS1, STMN1, SCAF11, MORC3, NMT1, TMPO, SSBP2, MYH10, UACA, DHX16, HIRIP3, NUFIP1, SPEN, PGM1, TIAM1, MAP2K4, ST13, SPRTN, CLIP1, SEC14L1, IMMT, MAST2, CSTF2, QSER1, RECQL, HDLBP, WASHC2C, PPP1R9A, R3HCC1
